Paper: PMC13607110
Source: Rummagene, which extracts columns of genes from supplementary tables. Genes are given as human symbols even where the study used another organism, and not in the table's order.

Column: v1.xml-Table_1-Fragment
Genes (5): ATP5PF, F2, F3, F7, F5
